Paper: PMC3110762
Source: Rummagene, which extracts columns of genes from supplementary tables. Genes are given as human symbols even where the study used another organism, and not in the table's order.

Column: v1.xml-Table_1-Target
Genes (5): ABL1, ALK, BRAF, EGFR, KIT
